Paper: PMC9288692
Source: Rummagene, which extracts columns of genes from supplementary tables. Genes are given as human symbols even where the study used another organism, and not in the table's order.

Column: 13287_2022_3012_MOESM6_ESM.docx-0-Gene_name
Caption: Besides, our previous study demonstrated that CEFFE contained 17**6**  Additional file 6: Table S4. Proliferation related proteins in CEFFE
Genes (131): ABI1, ACTB, ACTG1, ADIPOQ, AIF1, AKR1B1, ANXA2, APOD, AQP1, ARF4, ARPC3, CACYBP, CAV1, CDC42, CDH13, CFL1, CLU, CNN1, COL1A1, COL1A2, COL4A2, CORO1A, CORO1B, CRK, CTNNBIP1, CTTN, CYBA, CYFIP1, DCN, DDR2, DDX39B, DPYSL2, EEF2, EFEMP1, EGFR, EHD1, EPS15, EPS15L1, F11R, FBN1, FERMT2, FKBP1A, FMOD, FN1, FNTA, FNTB, FTH1, G6PD, GCLC, GOLGA4, GRB2, GSTP1, H3-3A, H4C1, HGS, HIP1, HRG, HSP90AA1, HSPA5, HSPB1, IFI30, ILK, IQGAP1, IST1, ITGA1, ITGAV, LIMS1, LRP1, LTBP4, MAP1B, MAPK1, MAPK3, MAPT, MIF, MYO1C, NAMPT, NASP, NCKAP1, NDRG2, NEDD8, NHERF1, NME2, NPM1, NQO2, NRP1, NUCLEOLIN, OGN, PAFAH1B1, PAK2, PARP1, PDCD6, PML, PNPT1, PPM1A, PTK2, PTPN11, PXN, RAB1A, RAB21, RAB7A, RAC1, RAP1A, RBBP7, RDX, RELA, RHOA, RTN4, RUVBL1, S100A6, SF1, SH3KBP1, SNCA, SNRNP70, SNX6, SORT1, STAM, STAT1, STAT3, STAT5B, STAT6, TPM1, TPR, TWF2, UBA52, UBE2M, USP15, UTS2, XRCC5, XRCC6, YES1, ZYX

Column: 13287_2022_3012_MOESM5_ESM.docx-0-Gene_name
Caption: related to cell proliferation and 141 proteins were related to cell apoptosis (Additional files **5**)  Additional file 5: Table S3. Apoptosis related proteins in CEFFE
Genes (140): AARS1, ACAA2, ADA, ADIPOQ, AIFM1, AIFM2, AKR1C3, ANP32B, ANXA1, AQP1, ARL6IP1, ARL6IP5, BAG3, BAG6, BCAP31, BCL2L13, BLOC1S2, CAMK2D, CAST, CAV1, CD248, CD36, CD44, CDC42, CLU, COL18A1, CORO1A, CTNNA1, CTSC, CTTN, DFFA, DIABLO, DYNLL1, DYNLL2, EIF2S1, ERO1A, ERP29, FGA, FGG, FIS1, G6PD, GCLC, GGCT, GNB1, GPI, GPX1, GSTP1, HIP1, HK2, HNRNPK, HSP90AB1, HSPA1B, HSPB1, HSPB6, HSPD1, HSPE1, HSPH1, HTRA2, HYOU1, ILK, ITGA1, ITGA6, ITGAV, LAMTOR5, LGALS3, LRP1, MAPT, MECP2, MIF, MTCH2, NACA, NAE1, NDUFA13, NDUFS1, NDUFS3, NES, NHERF1, NMT1, NOL3, NONO, NQO2, NRP1, OPA1, OXR1, P4HB, PAK2, PARK7, PARP1, PDCD6, PDIA3, PDIA6, PEA15, PML, POR, PPM1F, PPP1CA, PPP2CB, PPP2R1A, PPP3R1, PPT1, PRDX3, PRDX5, PSMD10, PYCARD, RAC1, RACK1, RELA, RIPK1, RPS3, RRM2B, S100A8, S100A9, SERPINB9, SET, SFN, SFPQ, SLC25A4, SLC25A5, SNCA, SOD1, SOD2, SORT1, TCP1, TPT1, TXNDC12, TXNDC5, UBE2K, UBE2M, UBE2V2, UBQLN1, VCP, VDAC2, VPS35, YAP1, YWHAB, YWHAE, YWHAG, YWHAH, YWHAQ, YWHAZ
